Source: Rummagene, which extracts columns of genes from supplementary tables. Genes are given as human symbols even where the study used another organism, and not in the table's order.

Genes (7): BCL11B, GLI3, HES1, HES6, MYT1L, NEUROD6, PAX6
Column: v1.xml-Table_2-Gene

Paper: PMC6114100
